Paper: PMC6422987
Gene lists read by software from the paper's tables and supplementary files (Rummagene). Names were converted to human gene symbols, whatever the organism studied; row order is not kept.

Column: Table_1.XLSX-Sheet1-AADAT
Caption: Targeted sequencing was performed on the whole mitochondrial genome and 1,033 nuclear genes (**Supplementary Table S1**)  Nuclear gene list of targeted NGS used in the present study  Click here for additional data file
Genes (99): AKAP10, ACP6, ADSL, APTX, ALAS2, ABAT, ACO1, ACSL4, AMT, ACADL, ABCF2, APEX2, ACADM, ABCB1, AGR2, ACSS3, ACAT2, ANKRD26, NAXE, ABCA9, ALDH1L1, ABCB6, ABCB8, AFG3L2, ACLY, ACYP2, ACSM1, AK3, ABCD2, ABCB7, AKR1B10, ADO, ALDH9A1, ACOT2, AARS2, ACADS, ACO2, ACSS1, ADCK5, ACAA2, ALKBH7, ACACB, AKAP1, ACAA1, AK2, ACAD9, ACSM2A, ABCD1, ACACA, AGMAT, ACSM4, ADCK2, ACAT1, ALDH3A2, ALDH1B1, ABHD11, ACSL5, AASS, AIFM1, ACOT9, ALDH18A1, ADHFE1, ACOT1, AGXT2, AIFM2, ALAS1, ACAD11, ABCC12, AGXT, AGK, ACSM3, ALDH7A1, ACSF3, APOOL, ACADVL, AMACR, ALDH2, ACAD8, ABCB10, ABCD3, ALDH1L2, ALDH4A1, ABHD10, ACOX3, ACAD10, COQ8B, AIFM3, AKR7A2, ACADSB, AGPS, ALDH5A1, PHYKPL, AGPAT5, ADCK1, ACSM5, ALDH6A1, SDHAF3, ACSF2, ACSL1

Column: Table_1.XLSX-Sheet1-ARG2
Genes (96): SLC25A47, OXLD1, BPHL, ATP5MG, ATP5ME, ATP5F1A, ODAD2, DMAC2L, NDUFAF8, MTRES1, CTU1, ARMC1, C1QBP, ATP5F1B, ATP5F1C, ATPAF1, BCL2, ATP5F1D, BCKDK, RAB5IF, MIMS1, BCL2L13, MICOS13, DEPP1, MICOS10, ATAD3B, ATP10D, BBOX1, SDHAF4, ASAH2, MTRFR, BCKDHB, C8orf82, TIMM21, HOGA1, DGLUCY, FITM2, TIMMDC1, GATD3, ATIC, ATP5MF, ATP5MC2, ATP5PF, SMDT1, BCS1L, COA8, SDHAF2, BAD, ATAD1, ATPAF2, BCAT1, NDUFAF7, UQCC2, AURKAIP1, ATP5PD, NDUFAF5, COX14, NOA1, NDUFAF6, ATP5IF1, BID, C6orf136, ATP5F1E, BCAT2, COA6, MGME1, YBEY, ATP5MC3, ATP5PO, ATAD3A, ATP5PB, ATP5MJ, COA5, BAX, BOLA1, ASMTL, PRXL2A, ATP5MC1, AS3MT, AUH, TAMM41, COXFA4L3, IBA57, BCKDHA, ARMC10, BAK1, DMAC2, MPC1, BLOC1S1, NDUFAF3, MPC2, BDH1, NDUFAF4, SLIRP, SUGCT, TCAIM

Column: Table_1.XLSX-Sheet1-C9orf46
Genes (99): COX10, CYP24A1, CRAT, COX6A1, MCU, COQ3, COMTD1, COX4I1, COX11, COX7A2L, COX18, COX8A, CKMT2, COQ5, CARS2, CMC1, KYAT3, CROT, D2HGDH, COX16, CTPS2, DAP3, CYB5R2, CYC1, CYP11B1, CCDC90B, COX6C, CPT1B, CKMT1B, COX15, CPT2, COMT, DACT2, DBT, COX7C, CLYBL, COX5A, COX4I2, CHCHD4, CPS1, MIX23, CYP27A1, HDHD5, DARS2, CYP11A1, COQ10B, CA5B, CHCHD2, COQ9, MCUR1, CHCHD10, CYCS, COQ10A, CYB5B, CASP8, CHCHD7, CYP11B2, CHDH, CLIC4, CS, CCDC136, CPOX, CLPP, COX7A1, TACO1, COQ2, NAXD, COX6B1, COX7A2, COQ4, CPT1A, COX8C, COX7B, CPT1C, MICU1, CHCHD3, DCAKD, CYP27B1, CYB5R1, CCDC51, CKMT1A, COX6A2, CISD1, COX17, COX6B2, COQ6, CERK, CA5A, CCT7, COX5B, CHAT, CLPB, COQ7, COQ8A, CRY1, CBR4, CLPX, CHCHD1, CRLS1

Column: Table_1.XLSX-Sheet1-DCI
Genes (98): FECH, NIPSNAP2, DNAJC15, FKBP8, MICU2, GLRX, DHRS4, ETHE1, ETFA, DNAJA3, ECHS1, DIABLO, FAM162A, MPV17L2, FH, ELN, DDAH1, TIMM10B, GFM1, GADD45GIP1, FOXRED1, FTMT, DGUOK, EXOG, RIPOR3, EHHADH, DNLZ, FDPS, DUS2, DUT, FIS1, GALC, DNAJC19, GK2, DNAJC30, FDX1, GLRX2, FXN, PRR5L, ELAC2, COX20, ENDOG, FDXR, TIMCC, ECSIT, DNAJC4, FASTKD2, RMDN2, ECH1, GCAT, ETFB, GCSH, DECR1, DHODH, ETFDH, GIMAP5, GHITM, DNAJC27, FDX2, EFHD1, FRMD3, DUSP26, GLRX5, GLS, RMDN1, GATM, MRM2, EEFSEC, FARS2, GATC, RMDN3, FASN, DHRS1, DLST, FASTK, FAHD1, GLDC, GFER, DHTKD1, DLAT, GK, DNAJC11, DHX29, GFM2, ECHDC3, FUNDC2, FPGS, GCDH, DCXR, GLOD4, FAHD2A, FTH1, DDX28, EARS2, DLD, DMGDH, DRG2, DUSP16

Column: Table_1.XLSX-Sheet1-GLS2
Genes (99): HCCS, HINT2, HSD17B10, AFG1L, IMMT, IDH1, LETMD1, ISCA1, GOT2, IDH3B, RIDA, ISOC2, GPX1, GTPBP10, ISCU, HIGD2A, LIPT1, HARS2, GRPEL2, GRPEL1, LDHB, IARS2, GPD1, HK2, IREB2, GRSF1, HSPE1, GSR, HADH, IDI1, GTPBP8, LONP1, HEMK1, GPD2, HSPB7, IMMP2L, HSDL1, HMGCL, LAMTOR5, LAP3, GUF1, LDHAL6B, KIF1B, IDH3A, IDE, GMPPB, LDHA, SLC25A48, HAO2, LIPT2, HIBCH, LARS2, LACTB, LYRM1, GSTK1, HSPD1, MTG2, MRPL58, KARS1, GTPBP3, HIGD1A, HAGH, HSD17B8, GPAM, KYNU, HTRA2, HADHB, HSPA9, DELE1, GLYAT, LRPPRC, HMGCS2, IDH3G, IQCE, HSD17B4, IVD, SDHAF1, IDH2, GLYCTK, LIAS, KRT5, LACTB2, GPT2, GPX4, LYRM2, GLUD1, LDHD, HADHA, HSD3B1, HK1, LETM1, HIBADH, HSCB, HK3, HDDC2, GNG5, HSDL2, L2HGDH, ISCA2

Column: Table_1.XLSX-Sheet1-LYRM4
Genes (97): MRPL49, MRPL55, MRPL33, MRPL37, MRPL51, TMEM223, MRPL19, MRPL24, METTL17, MRPS18A, MDH2, MRPL30, ME2, MRPS11, MRPL10, MPV17L, MRPL34, MMAB, MRPL1, MRPL43, MRPL54, ME3, MPV17, MDH1, MRPL22, MRPL45, MRPL17, MRM1, MRPL42, ETFRF1, MMACHC, MRPL52, MAOA, MCCC2, ME1, MAT2B, MIPEP, MCCC1, MAOB, MRPL47, MCEE, MRPL46, MRPL18, METAP1D, MARS2, MRPS10, MRPL44, MFN2, MFN1, MRPS17, MRPL4, MRPL36, MRPS16, MOBP, LYRM7, MRPL41, MRPL48, MRPL57, MRPL9, MRPL16, MRPL50, MRPL12, MRPL15, MRPL2, MRPS15, MRPS23, SLC25A51, MRPL28, MTARC1, MRPL21, MRPL14, MRPS2, MRPS22, MRPL13, MRPL3, MRPL27, MRPL39, MRPS14, MRPS21, MRPL35, MLYCD, MECR, MRPS18C, MRPL32, MCAT, MRPS25, MTARC2, MRPL53, MPST, MRPL38, MRPS12, MRPS24, MRPS18B, MRPL11, MRPL23, MRPL20, MRPL40

Column: Table_1.XLSX-Sheet1-MRPS26
Genes (99): NDUFB6, MTFP1, MRPS34, MTCH2, MRPS27, MRPS28, NDUFB9, NFU1, NDUFB5, NIPSNAP3B, MTO1, MRS2, NDUFB11, MRPS6, MTCP1, NDUFC2, NDUFS2, NDUFA8, MRPS30, NDUFS6, NME1-NME2, MSRB2, NIT1, NFS1, NDUFA6, NDUFAF2, NDUFAB1, MTFMT, NFXL1, NEU4, NDUFB7, NDUFA11, NDUFS3, NME1, NDUFB4, NIPSNAP3A, NIF3L1, NDUFA10, NDUFA12, MRPS9, MTX2, NLRX1, NDUFV3, NDUFA5, MTERF2, MTHFD1, MRPS35, MRRF, NDUFB3, NDUFB8, NDUFA1, NDUFAF1, NLN, NIPSNAP1, MTERF1, MRPS7, NDUFA13, NCOA4, MTERF3, NDUFV2, MMUT, MRPS5, NDUFB10, MTHFD2, MRPS33, NDUFA9, MTRF1, MYL10, COXFA4, MSRA, NDUFV1, MTCH1, NDUFS1, MTG1, MTFR1, NDUFC1, MUTYH, MUL1, NDUFS5, NDUFA2, NDUFS7, NDUFA7, KGD4, NAGS, NDUFA3, MTIF3, MTHFS, NARS2, MTIF2, MRPS31, MTPAP, NDUFS4, NDUFB2, MTHFD2L, NDUFS8, MTX1, NARS1, MTRF1L, MTHFD1L

Column: Table_1.XLSX-Sheet1-NME2
Genes (99): PCK2, PDK4, PRODH2, PC, PDK2, PDK3, PCCB, OAT, PTCD3, PARS2, PDE12, PISD, PDK1, OPA1, PARK7, PPOX, OSGEPL1, PPTC7, NNT, PDHA1, PHYHIPL, PPM1K, PTCD2, PLPBP, NME4, PNPT1, PEX11B, NT5C3A, PAK5, PITRM1, PACRG, PMPCB, OGDH, OXR1, PDHA2, OTC, PTGES2, PDP2, NME3, ECI2, NUDT13, PARL, PHB1, PLA2G15, POLRMT, NUDT2, NTHL1, PRODH, OGDHL, POLG, PPIF, PRDX3, PDPR, OPA3, PANK2, PDP1, PPA2, NT5C, PDSS1, PRDX5, PSTK, PNKD, NME6, NT5DC3, PINK1, GATB, PDHB, PRELID1, OCIAD1, OGG1, PRDX1, PCBD2, NT5M, OMA1, PHYH, OXA1L, PHB2, PCCA, NUBPL, OXCT1, OXSM, NUDT19, PRICKLE4, POLG2, PRDX6, PDHX, OXCT2, PDSS2, PREPL, PIGY, PRELID2, PGS1, NUDT8, POLDIP2, OXNAD1, PMPCA, PRSS35, NRDC, PRDX2

Column: Table_1.XLSX-Sheet1-PTGR2
Genes (97): REEP1, SFXN3, RAB8B, SLC25A28, SLC25A29, SDHB, SHMT2, SLC25A27, SAMM50, SCO2, SLC25A31, SDHA, SCO1, RHOT1, SLC25A1, SLC25A20, RDH14, RILP, RRM2B, SLC25A24, SDHD, SCCPDH, SLC25A2, SLC16A1, RAB3D, SLC25A3, SARS2, TRMT10C, SLC22A4, SLC25A10, RHOA, SLC25A12, PTS, MRM3, SLC25A32, RHOT2, RAB11A, RAB1B, RSAD1, RAB35, SLC25A15, PTRH1, SERHL2, PXMP2, SLC25A35, RMND1, SLC25A25, SLC25A33, RPL35A, SDSL, SIRT3, PTRH2, SCP2, PYCR1, SFXN4, SFXN2, RAB4B, RARS2, RPL10A, SLC25A30, SLC25A19, SLC25A11, RDH13, REXO2, PTPMT1, RARS1, SFXN5, RFK, RPS15A, SLC25A18, RTN4IP1, SFXN1, RPS14, RAB11FIP5, SECISBP2, SLC25A21, SARDH, QRSL1, SLC25A16, SLC25A13, PUS1, RAB11B, RAB32, SIRT5, SLC25A34, SLC25A22, SDHC, SLC25A26, RPL34, SHMT1, RNASEH1, SLC25A14, ROMO1, RAB24, RPUSD4, SLC25A23, QDPR

Column: Table_1.XLSX-Sheet1-SLC25A36
Genes (97): TIMM8A, TFB2M, SLC25A46, SLC25A42, TAP1, SLC25A5, SPR, TIMM9, TXNRD2, TSPO, TATDN3, PRELID3B, TRAP1, TIMM50, SQOR, SPTLC2, TMTC1, SLC25A6, THG1L, TOMM5, TOMM22, SUPV3L1, SPRYD4, TIMM10, TDRKH, TOMM40L, SUOX, STAR, SLC25A45, TST, TSFM, SUCLG2, TYMP, SOD1, TOMM40, SLC25A39, TOP1MT, SLC25A43, TIMM44, TARS2, SSBP1, TUFM, TMEM70, SLC25A44, TIMM23, SLC25A40, THEM4, PRELID3A, TRMT2B, TIMM13, TCIRG1, SURF1, TK2, TIMM17B, TIMM8B, TMEM14C, TMEM160, TMEM11, TMEM65, TRMU, TXN, FASTKD4, THEM5, ACOT13, TOMM7, SOD2, SNPH, SUCLG1, TMEM143, SLC25A4, TXN2, MIEF1, EMC2, SPG7, TMEM186, SND1, TIMM17A, TXNRD1, SLC25A37, TOMM70, TMEM126A, TOMM20, AKR1B10, TIMM22, TRIT1, STOML2, SLC25A41, TOMM34, TSHZ3, TRNT1, TRIAP1, SLC30A6, TFB1M, SUCLA2, TTC19, SLC3A1, TFAM

Column: Table_1.XLSX-Sheet1-UCP1
Genes (32): XPNPEP3, UQCR10, YME1L1, UQCC1, WFS1, WARS2, UQCRH, UQCRC1, USP24, VARS2, VDAC3, ZBED5, VAMP8, UQCRC2, VAMP1, ATP5MK, UQCRQ, RCC1L, UQCRFS1, UNG, UQCR11, PTGR3, UCP3, YARS2, VAT1, MAVS, UXS1, UCP2, VDAC2, DCAF5, VDAC1, UQCRB
